Paper: PMC9391435
Source: Rummagene, which extracts columns of genes from supplementary tables. Genes are given as human symbols even where the study used another organism, and not in the table's order.

Column: mmc2.xlsx-sheet_1-Unnamed_4
Caption: proteins play a role in osteoclast differentiation. We identified 194 proteins in exosomes (see **Table S1**)  Table S1. The exosome protein profile., related to Figure 4
Genes (192): A2M, AASDH, ACO1, ACTB, ACTC1, ACTN1, ADGRL2, AEBP1, AFM, AFP, AHCY, AKR1A1, ALB, ALDH3A2, ALDH5A1, ALDOA, ALDOC, AMY1A, ANKRD31, ANXA2, ANXA3, ANXA5, ANXA6, ANXA7, AOC2, APOB, APOC3, APOD, APOE, APRT, ASPRV1, ASS1, ATP5F1A, ATP5F1B, BHMT, BLMH, C1R, C3, C4A, C5, C9, CAPZA2, CASP14, CEP97, CFI, CLEC11A, CLEC3B, COL1A1, COL1A2, COL3A1, COL5A1, COL6A1, CORO1A, CTSC, DCD, DLC1, DOT1L, DPYS, DSP, EEF1A1, EEF1G, EFEMP1, ENO1, ENO2, F13B, F2, F5, FAP, FBF1, FBLN1, FGA, FGB, FLG, FN1, GAPDH, GAPDHS, GC, GPATCH3, GSN, GSTA5, H2AC12, H2AZ1, H4C1, HBA1, HBE1, HGFAC, HMGB2, HSP90AA1, HSPA13, HSPA1A, HSPA2, IGFBP7, IL1RAP, ITGA2, ITIH1, ITIH2, ITIH3, ITIH4, JUP, KNG1, KPRP, KRT1, KRT10, KRT13, KRT14, KRT2, KRT4, KRT5, KRT6A, KRT73, KRT78, KRT9, LACRT, LCN1, LDHB, LTF, LUM, MACF1, MAP2K5, MASP2, MDH2, MMP1, MSN, MYH9, MYL6, NCAM1, OLFML3, OSCP1, OSER1, PCDH8, PCOLCE, PCYOX1, PEPD, PGK1, PGLYRP2, PKM, PLG, PLTP, POSTN, PPIA, PPIB, PPIE, PRDX1, PREX1, PROS1, PZP, RBP4, RDH14, RPGRIP1, RPTOR, S100A8, SBSN, SCO2, SERPINA10, SERPINA5, SERPINA7, SERPINB3, SERPINB8, SERPINC1, SERPIND1, SERPINE1, SERPINF1, SERPINF2, SIGLEC16, SLC25A5, SPP2, TF, TGFBI, TGM1, TGM3, THBS1, THY1, TIMP1, TMEM117, TSSK4, TUBA1C, TUBA4A, TUBB, TUBB4B, TUSC3, UBC, UBN2, UMOD, USO1, VCL, VNN1, VRK2, WASHC4, WDR1, YWHAE, ZNF350, ZYG11B
